Paper: PMC10756545 (part 2 of 5)
Gene lists read by software from the paper's tables and supplementary files (Rummagene). Names were converted to human gene symbols, whatever the organism studied; row order is not kept.

Column: pone.0296454.s002.xlsx-5_Tumour_modules-T8
Genes (334): ZXDB, CMTM8, SCRIB, ANPEP, GPR75, ME3, CHIC1, COL22A1, PABPC1, ENPP5, ZNF558, PTGFR, TMEM65, RDH11, SDC2, MICA, BRDT, OVGP1, MAF1, TXNRD1, PTDSS1, NME4, CDC42BPA, SPATA6, UQCRB, ZIC4, OR52N2, FTH1, CACHD1, DSCC1, LGALS8, NPTX2, C2orf72, SLC22A9, ZHX1, FGF13, GALM, SPATC1, NECAB3, TUBB2A, RRAS2, SECTM1, VPS13A, YWHAZ, NAP1L3, SSX3, OR5H6, TP53INP2, TPCN2, PPARG, TMEM139, UGT1A10, PARP10, MID2, PACSIN2, SQSTM1, PABPC5, RDH8, IL11RA, ZNF99, PTK2, ZFP30, UBXN2B, S100A16, TRAM1, CSAG1, OSGIN2, ZNF676, ZSCAN31, AP1M2, CNTN1, MOCOS, ARMC1, SDF2L1, GSDMD, XKR9, TMEM150B, MAGEA12, THEM6, FAM184A, CASR, RRM2B, NQO2, ELOVL2, TPD52, ANKRD30A, NIPSNAP1, VPS28, INSL6, REG1A, NYNRIN, NDUFAF6, LRP4, TSPYL2, CNPY3, TMPRSS9, ZPLD1, WIPI1, MYO18B, KISS1, ETV5, ONECUT1, MID1, MAP7D2, UBE2U, ALPK3, THEM5, PLEKHF2, RAB27B, GALK1, NIPAL2, NPR2, HLA-G, ATP6V1C1, NDUFAB1, CELSR3, SCD, TNFSF10, TPST2, ST8SIA3, GJA10, OR52E6, CNTNAP4, SNTB1, PLAG1, COX6C, TRIM71, ZNF426, CADM4, COL24A1, PRPS2, DPYD, CLIC1, MRPL13, SPESP1, SMLR1, HSF1, ZNF165, GCNT3, PPM1L, SHARPIN, RANBP17, VPS13B, RAD21, NUDCD1, AGT, ABCC4, ZNF706, LONRF2, TALDO1, PTER, DCAF4L2, WWP1, LCOR, EIF3H, GRTP1, HOXA5, PARP6, RASGRF2, RIPK2, TDRP, LAPTM4B, ADAMTS16, PCDHGA3, MAL2, COL2A1, GRHL1, SLC9A7, SPON2, RAC3, ZSCAN18, SKAP2, POLR2K, LYNX1, EFNA1, CPSF1, PPFIA1, SOAT2, MANF, CDKN2B, EXOSC4, UBR5, TRAPPC6A, INTS8, GIPC2, HMGN3, SERPINA12, ISX, CGREF1, EEF1D, CEACAM20, DEPTOR, GPR160, OPLAH, SCPEP1, ZNF728, ZNF471, RRS1, KIF21B, NR5A2, PCYT2, ZNF347, GLUD2, PDIA2, HIPK2, ELMO1, GNG4, FER1L6, CTTN, NDUFB9, MTMR4, CSPP1, IGHMBP2, CSTB, RHOBTB3, SACK1G, IDH1, HRCT1, ZNF716, MAEL, ZFP57, MAGEB17, TGM3, UNC13C, TMEM200B, CADPS2, PNMA3, NRG4, SACK1H, CRTAP, TMEM64, LRRC69, TKT, SYPL2, RENBP, CERK, DDC, DGAT1, AVIL, DTD1, APOA4, DCDC1, HTATIP2, CAV2, FASN, PUF60, GPAA1, OR52N4, AGO2, POTEF, FAM151A, ENPP2, CHMP4C, RALGPS2, CAPN5, S100A10, ZNF257, ABHD15, CPQ, MROH9, THPO, COX7B2, TTLL4, STAMBPL1, CSMD1, FAHD2B, POU5F1, MTFR1, CCL28, CYC1, PLS1, GPER1, HNF4G, OR52E4, ZNF623, SLC23A1, TRIM31, SRI, HSPA1A, BEND7, OR10J5, PCDH20, PHYHIPL, OR52E8, OR52N1, ZNF418, KLHL5, MTUS1, PAQR5, QPRT, PMFBP1, ZC3H3, FERMT1, ZIC1, LACTB2, GRINA, NELL2, CNTFR, NQO1, MTDH, SACS, PNPLA3, IL22RA1, CYP17A1, FGFR4, MOGAT3, ELOVL6, UNC93A, SPATA31C2, MSANTD4, SH2D4A, GPC5, C8orf33, ETV1, SLC6A14, SLC3A2, UGT1A7, SEZ6, RHOC, OSBPL6, IL17RB, AZIN1, DSC2, BTNL8, SCML1, TMEM147, DCAF13, MMAB, ZNF208, KLHL21, SPINK1, C1orf226, PODXL2, MVK

Column: pone.0296454.s002.xlsx-5_Tumour_modules-T9
Genes (1181): EIF5A2, MCOLN3, AGPAT5, SH3RF2, UBE2Q2, CLPTM1L, DCBLD2, MCM4, SPAG4, MDM4, VBP1, PPIL1, PLCE1, TRIM37, CLGN, LMO4, GTSE1, FAM217B, DEGS1, B3GNT5, AHCY, FOXA1, MRGBP, APLN, DAP, UGDH, IGF2BP3, CSRP2, MCUR1, CHEK1, CCT6A, SRGAP2B, NDUFA1, ESM1, ZNF404, PFKFB2, FAABTP, ZDHHC20, TCEAL8, PUS7, ZNF726, PTTG1, TBC1D16, PLOD1, RMI2, SOWAHA, FIRRM, TUBG2, SLC12A8, WDR19, PDK3, KIF18A, AURKB, GORAB, CORO2A, CCDC7, TRAF2, MCM5, PSIP1, ZNF525, EIF3B, UBL4A, YEATS2, BUB1, WNT3, SLC22A23, KRTAP20-4, DESI2, SPATS2, INTS1, EPB41, CCNA2, VPS45, GBA1, AIFM2, KIF20B, OIP5, FOXK1, NOP56, RAVER2, SLCO4C1, ARHGAP5, POC1A, PRAME, FUCA2, DOLPP1, ANKRD26, PRR11, GALT, POLG2, XAGE5, ASRGL1, TET1, SCAMP3, TTC6, USP27X, ILDR2, FAM135A, ZSCAN21, SOCS7, DLG3, ZMYND19, CBX1, FUS, GNAZ, LIN9, TACC3, NDUFB11, SMAD3, SLC4A2, ZNF618, PRLR, CDK16, CROT, SLC2A4RG, ATP1A1, SLC41A1, DSG2, C17orf67, PALB2, ZNF551, IGSF8, ZNF681, SKA3, KIF20A, NAP1L2, THBS4, POLA1, ABHD3, NUF2, MSI1, PGK1, MATCAP2, MAD2L1, SLC25A5, KIF4A, DNA2, MEA1, USP1, SLC44A5, GPI, PRKDC, HIP1, TEAD3, SLBP, UNC119B, VIL1, SPAG5, SLC29A4, ZBTB7B, ZNF550, TTLL7, GNAT2, VSNL1, ERICH2, ZNF687, DHCR24, COX7B, CDCA8, KDM5B, KPNA7, KIF15, GTF2IRD1, RASSF3, PRPF3, WSB2, ATAD5, SKA2, BAZ2A, TRAM1L1, SGCE, STOX1, CDC7, PCDHGB4, CYCS, MEI4, CAMK2N1, SMG5, FLYWCH2, BCORL1, CCNB1, IGF2BP1, NT5DC3, TUBA1B, DNMT1, KIF23, SRM, LANCL1, PRH2, PCOLCE2, PRELID2, GTPBP2, ZNF354A, RNF187, MYBL2, TMEM106C, CALM3, CDCA7L, HSP90AA1, RECK, BAIAP2L1, TEX11, ZNF652, SLC16A9, SPICE1, FAM133A, ZDHHC13, CASK, PLA2G1B, C20orf96, FSTL5, RFC4, DONSON, ZNF711, RNF213, TMPO, TYRP1, NRAS, RACGAP1, B4GALNT2, AJUBA, MLEC, TRHDE, TOR1AIP2, ASF1B, PRMT6, FKBP4, MAGEB2, ZNF669, LAMC1, TFDP3, BEX1, GRB10, UBE2T, UQCRH, EBP, CBX5, TOMM40L, PCSK9, RBP2, CPD, WFS1, GNPAT, TSC1, VRK1, DEK, CKS1B, SESTD1, CHL1, TCEA1, SERPINI1, CENPE, PAGE1, MAGED1, SNRPC, TUBB4A, MED13, DYRK3, FANCD2, TBL1XR1, ATP8B1, LRIG3, HMGN4, TLCD1, CEP85, TRAIP, BLMH, ZNF765, PSMD4, FNBP1L, MID1IP1, GINS2, MAGEA6, UGT2B11, KCTD3, LPIN3, MELK, FADS1, KIFC1, SMYD3, CYP51A1, HPS4, ZNF275, MGAT4A, ARMCX3, E2F3, SLC16A10, ZNF107, CCT3, IPO9, TMEM98, S100P, UBAP2L, IRF6, NEK4, CDC25A, ZNF544, SLC2A5, TTC39A, KLHDC9, SPDYE1, SMC1A, SLC25A44, ERBB3, FAM111B, LRRC45, PGC, PTGFRN, HYCC1, PDXK, SUCO, PCDHB16, SLC39A7, TRAF7, BAG2, ZMIZ2, SLC26A2, ARHGEF11, VAT1, EPPK1, HSD17B7, DVL3, MMD, PMS2, AURKA, TAB3, FOXN2, FDFT1, CHML, BAK1, SPINK5, HAVCR1, TYMS, NUCB2, NAA40, AKR1A1, CENPK, ATRN, CDC25C, SEMA6C, FAM20B, RAD51AP1, POLD2, PBX3, PRC1, KITLG, CCDC134, NHSL1, CLK2, LBR, PDPR, SASS6, KLB, DEPDC1B, SMS, KIF24, TRIM24, CCL23, CAMSAP2, DCTPP1, PDIA4, ZIC5, KLHL23, TPTE, STMN1, PLA2G6, LIG1, XK, ADM2, NT5DC2, CDK5RAP3, PRSS3, PARD6B, FANCB, PCNA, BRI3BP, SPDYE2, PPM1E, HYOU1, PIP5K1A, WDR76, MEP1A, TMEM141, ZNF714, ZNF367, PRIM1, MAVS, INTS3, ESPL1, GREB1, CUTA, ANO5, ASH1L, CTNNAL1, TK1, OGT, CCNE2, SMC1B, MICB, NT5C3A, CDH12, MECOM, LRRC61, SULT1C2, DLGAP5, DUSP23, CDKN3, INTS7, CMTM4, SCG5, GATA4, DQX1, MKRN3, SNRPB, DNAJB11, WDR27, CDK1, NCAPD2, CRIP3, CYB561, RALY, RFC5, IGF2BP2, ZDHHC21, IDI1, FHOD3, MAGEC2, MAST2, KCNJ3, PIR, NVL, IKBIP, CEP55, IGSF1, CENPQ, SNTA1, ZNF587, KNTC1, NRCAM, SLC17A5, PON2, SMC4, SIPA1L3, CENPW, MCCC1, PARP1, DIAPH3, ASPM, ASAP2, KLF13, PACSIN3, CDC6, RFC3, SKP2, SRCAP, CDC25B, RGS13, TJP2, MTR, GNAI1, CENPV, GAPDH, PAFAH1B3, HHAT, CDK2, KIAA1958, GPR158, RNASEH2A, PRDX1, MORC4, DKC1, VMA21, SCGN, MCM8, POLA2, BRAF, KIF2A, FZD5, IGFBPL1, TPR, CABLES2, SRGAP2, PLEKHA6, PRRC2A, NUP205, TROAP, CRHR2, POLQ, SLC5A9, NUP155, CKS2, ATP8B2, ZNF239, TOPBP1, SNRPE, ZNF605, RPA3, SOX13, ARHGEF37, RRM1, SYT1, CASP8AP2, ACAT2, ALCAM, CETN2, SMO, PIK3C2B, PARPBP, LENG8, IER3IP1, MCM3, CLCN5, BLM, L3MBTL3, NXT2, TRIP13, BTG3, HLTF, ANGPT2, HAUS4, ADAM15, ABHD17C, CXXC4, EIF4G3, PRKAA2, ZWINT, RCOR3, AKR1C3, CACYBP, SSNA1, SCAMP5, PSMB4, SLC39A6, PCDHB3, ZNF189, TADA1, ZFAND2A, CCNB2, RCC1, MASTL, NRSN2, CENPI, PBK, NASP, PLEKHA8, CDCA2, TRIM16, DDX39A, SLC27A3, QSOX2, PCM1, KCNMB3, ME1, PRPSAP1, SLC35F6, CLDN20, MPP7, ANKRD52, SORT1, KIF18B, ZNF552, NPEPPS, EEF1E1, MAT2A, ZNF587B, SETD5, BIRC5, PTPDC1, UBE2S, EPDR1, RBL1, GUCA2B, PCDHB2, CERS2, RHNO1, TCF19, PAGE2, CDC14A, NEIL3, FXYD3, RNF157, ANKS6, DDX39B, PFDN4, NFATC2IP, NENF, ANKRD61, XRCC2, PLK1, LSM2, CENPH, GPRC5D, RPS6KA3, AGFG2, CD200R1L, SGK2, CPAP, CHEK2, PCLO, ILF2, PEA15, CLSPN, SRGAP2C, DTL, CYSTM1, UBE2M, CDCA7, FEN1, KCTD6, IFT52, KIF22, HELLS, OGDH, SNX7, PEG10, DLG5, ANLN, MPC2, RPL39L, ZNF283, GLRB, CHKA, ENPP4, GDAP1, CTSV, CKAP2, ZNF682, CCT5, PRRC2B, MLLT10, NDST1, TFDP1, SLC50A1, LPIN1, FZD6, BBX, SPTLC3, PRKAB2, HSPE1, TRIB3, UNC13B, CTSA, EHMT2, RAB15, SLC1A4, DYRK2, ZDHHC4, RAP2A, E2F8, MTMR7, SIGMAR1, ZNF26, FRRS1, CALU, ACSL3, LMNB1, TMEM164, MKKS, FAM222A, MAGEA11, GABRA3, SMARCA1, TMCO1, TMEM170B, NUP210, NABP2, XPNPEP2, GMNN, VEGFA, POGZ, ITPKA, ABHD11, SREBF2, ARHGAP11A, TULP3, LRRC31, PIEZO2, PHKA1, NR6A1, SYT14, FADS2, SACK1D, SLC39A1, STIP1, MAP2K6, CIT, ZC2HC1A, FMR1, FN3KRP, CAD, PCGF3, COQ10A, PLOD2, CDC45, POMZP3, HMMR, MCM7, TMEM14C, PLCB1, TOMM34, BCAS2, JAZF1, UCK2, SLC29A2, RBCK1, MET, RPA2, IRF2BP2, PLOD3, E2F1, ZNF211, ZNF606, DTYMK, TTC13, FOXM1, RNF216, CBFA2T2, CCNYL1, ZNF772, SUZ12, CEP250, GMPS, CCSAP, MCM6, MOSPD1, EXO1, RAD54L, NEK2, PSMD10, NUP62CL, MVD, FDPS, COA6, TAF6, CCHCR1, XPOT, BARD1, SLC29A1, EPB41L1, RRM2, ZNF514, SPC25, THOC3, RMI1, DBI, DSN1, MLLT11, INCENP, ACLY, GGCT, NHSL3, TMEM38B, HSPA13, HPRT1, MAGEA1, CEP72, CKAP4, PAQR9, SPINK14, PAGE2B, LSS, MPZL1, COX6A1, IQCE, HEATR1, TNIK, SKA1, MRPL21, FLVCR1, CDCA5, TBCE, CENPM, RFX5, NSDHL, NUSAP1, NBPF1, ALDOC, LAMTOR2, ALYREF, PHKA2, ESCO2, LPGAT1, ONECUT2, CHD1L, NDC1, ZNF789, CENPA, TDRKH, APOO, SHISA4, GLRX2, ZNF318, CARHSP1, MAPKAPK2, PGD, SEC61G, CEBPG, FRK, CCDC13, NME1, HOMER1, TSEN15, NEU1, HMGCS1, STRIP2, PYCR1, DDO, KAT2A, CLDN15, IGSF3, MKI67, CCDC15, ZNF678, FBXO27, POLR1A, TFRC, CKAP2L, BRCA2, ASPH, COL4A5, CDC20, CCNE1, ZNF572, QRICH2, XPR1, ZNF595, TUBG1, PYGO2, PDIA3, DENND2C, DEPDC1, NAA11, ZNF300, BTBD3, YBX2, TSPAN3, DCAF16, BRIP1, CHAF1B, SEPHS2, ARL4D, SGCZ, TAF1A, BLTP2, STXBP1, NFYA, HJURP, ZNF721, CTAG2, NUPR1, PDZD11, PAPSS1, SRP9, DGKE, DUSP9, MND1, TIGD1, ZNF718, UBE2Q1, HAUS6, TNRC18, ZNF845, ERCC6L, NUCKS1, MBNL3, NID1, RTN3, CC2D2A, PTPRF, C1orf74, MCM10, P4HA2, XTBD1, NUP85, LIX1L, STXBP6, SQLE, GAS2L3, HPS3, SALL2, ZNF704, GPR88, HAX1, C12orf75, ISM1, CHAF1A, ORC1, CD2AP, IQGAP3, POGK, KPNA2, NEDD4L, ACTL6A, TNFSF4, UHRF1, CCDC152, SHC1, THNSL2, FBXO5, NAA20, SLC25A33, CDK4, GUCY2C, GTSF1, MSH2, ENHO, RND2, ZKSCAN3, CABIN1, TUB, HSPD1, PNKD, CDK5RAP2, RBBP7, ZBTB41, RPSA2, SFN, PRADC1, VSIG10, ITGA5, GLA, NCAPG, RIBC2, SNX27, SPC24, KIAA2013, MRPS21, EZH2, RNF17, GREB1L, ZBTB18, RAB3C, BCL9, FANCI, ZNF671, GSR, GSTA4, POLE2, RRAGD, RCC2, ATXN2L, COCH, HMGN2, PSPH, CBX4, SLC25A40, ABCD1, NEB, DCAF8L1, FAM50A, MAGEC1, CASP2, DYNC1I1, IFT74, ORC6, ATAD2, ANKS1B, ULBP2, STOML2, TOMM20, TMEM9, CDKN2C, GPC3, LRP11, ZNF32, CD109, MDC1, SSX2IP, PLK4, CSTF2, DHCR7, ECT2, PSMG3, CLTA, DDIT3, E2F7, DNAJC6, IL17RE, GLO1, MAP4K4, RECQL4, KIF14, GALE, SHCBP1, NPFFR2, NELFE, CYB5R1, EIF4EBP1, LGI4, RASAL2, MAPRE1, CCDC14, ATIC, PSMD2, NLGN4X, DBF4, MRPS23, ZNF57, TLX1, PFDN6, SCMH1, LRRC58, LRRC42, NDC80, FBXO45, PTGES2, TMEM135, ZYG11A, ZIC2, SAMD4B, TSPAN33, HSPA1B, TAF1, KIF2C, ASB9, ZNF518A, PITRM1, FBXO43, SALL4, ETV4, NCAPG2, EIF2S3, SCML2, HMGCR, GPX7, LRRCC1, HSPH1, GINS1, DNAH14, ZSWIM5, CSDE1, CHCHD2, NELFB, JTB, ATP1B1, RFC1, CENPL, WASF1, ADIPOR1, TBC1D13, BLVRA, TUBB4B, DMP1, RRAGC, ASAP3, TPX2, ELOVL7, PLXNC1, ZNF221, FMO1, SNRPD1, KIF11, PRKCI, MYBL1, NUP188, HSF2, MICAL3, KIAA1143, HSP90AB1, BUB1B, CCDC88A, PLCG1, ARL4A, SCARA3, ACSS2, APOBEC3B, CCDC167, FOXRED2, DARS2, PARP12, TIMELESS, RNF2, HMGA1, CENPF, TPD52L2, TUFT1, MRPL24, MYO1A, STARD4, RAB3B, B3GALNT1, GOLGA8B, NCAPH, HMGB2, HTATSF1, UBE2C, NHERF1, MDK, SPINK6, ZKSCAN1, LENEP, LIN28B, PPM1H, GNPDA1, ACACA, SMC2, PABPC1L, SUV39H2, FSD1L, HSPB1, INPPL1, TOP2A, TMEM97, TARBP1, ZNF281, OR13H1, MYO19, ASB4, BEX2, MAGED2, RAD51C, RCN2, MSI2, IRAK1, MCM2, SLC25A39, TICRR, USP31, WDHD1, PFN2, SCARB1, RBBP8, ENO1, HAUS1, EFNA4, PPP2R3A, PRKCA, CDHR3, PM20D2, UPK3A, SF3B4, DHFR, TUBB, TMEM14A, ZNF586, ZNF256, TTK, ZNF329, FBXO22, LRP2, ENAH, MTNR1B, SSX1, SLC26A6, DCLRE1C, FIGNL1, TOR3A, TCEA3, MTCL2, FANCG, SPATA25, MUC15, XPO5, DDX53, ZNF594, ANXA9, BRCA1, SNX22, TUBA4A, STIL, RAB11FIP4, TMEM74B, TRIM28, CSE1L, CNKSR2, LAGE3, PRTFDC1, TRPC1, RBBP4, BCAP31, PDZK1, HDHD3, NIPA1, KATNAL2, CCDC34, MAGEF1, MAD2L2, CARD18, ACBD6, MYO5C, MAGEA3

Column: pone.0296454.s002.xlsx-6_TH_modules-TH1
Genes (552): OTC, ELL2, C8G, CRYL1, CYP4A22, CPB2, ALDH6A1, CFB, TDRD15, CYP2E1, APOF, AFM, TENM1, PRAP1, ASPDH, FOXP3, CYP3A43, ABCC6, KHK, CYP1A1, AADAT, CES2, LEPR, AZGP1, CYP2A7, ASL, APOM, PFKFB1, UGT2B10, LDHD, EPB41L4B, PIPOX, FST, CPN2, SPP2, TSHR, GCGR, DCPS, SHBG, SULT1A1, TTR, OGDHL, CPS1, ORM2, KCNB1, CFHR4, ALDH4A1, GPT2, CREB3L3, DSG1, KDM8, APBA1, PSD3, ECHDC3, SLC25A25, HPR, GCKR, GSTA1, UPB1, HLF, HP, SLCO1A2, ADK, GPX3, UGT2B4, IL6R, CDA, POGLUT1, PLGLB2, ENPP7, SLC7A2, ACSM2A, ARID3C, TMEM220, SERPING1, TMEM82, PROC, PAIP2B, ERBB2, QDPR, FTCD, F2, MYRIP, GREM2, PHYH, DHODH, ALDH7A1, SLC39A14, SLC22A25, ADI1, ADH1B, TMT1B, MASP1, ADH4, ARG1, ACADL, PLIN5, ALDOB, C6, CYP2A6, IGSF23, GATM, DDT, FBXO2, CLTCL1, TM4SF5, PEMT, KLF15, ANG, ZFAND5, CGA, CYP4V2, GADD45A, AR, ABCA6, AVPR1A, ALDH1L1, PCK1, F5, ZNF385B, CYP4F12, NFIL3, AQP9, APOE, HGD, SLC2A9, ENTPD5, CYP2J2, SLC46A3, MTHFD1, CYP2C9, ORM1, FGA, CFHR5, SLC6A12, ACADSB, APOA5, PPP1R3G, RDH16, PZP, BAAT, SLC47A1, TMCO6, MLXIPL, ALDH1A1, PGLYRP2, PPARGC1A, TTC39C, SAA4, PDE3B, SLC22A1, GABARAPL1, C8B, HRG, ABAT, DCXR, EVA1A, PC, CYP2C8, TRPM8, IL1RN, SLC38A4, TCP10L, SOD1, ADH6, NR4A2, FMO5, BHMT2, GPT, HS3ST3B1, AKR1C4, ACSS3, RORC, ALDH1B1, SLC6A1, CYP3A5, UPP2, SLC27A2, RBP5, GADD45G, TMPRSS6, CNGA1, NUDT8, ALDH5A1, CYP2B6, NAGS, IFNLR1, CYP4F3, RND1, ACOT12, AASS, ACSF2, SLC19A2, SLC13A5, MGST1, AGMAT, ACSM5, APOC1, MFSD2A, HSD17B6, LRCOL1, TMOD1, SLC25A18, SDS, TM7SF2, FAH, HAGH, SERPINA10, NUDT7, SLC25A42, ZG16, GOT1, CNDP1, ALB, GJB2, CFI, AGXT2, GLYCTK, DMGDH, ASGR1, CYB5A, CCDC177, UGT1A4, KCNJ8, CA5A, CPT1A, CAT, HSD17B13, GPLD1, BHMT, DHTKD1, FGB, SDC1, AOX1, NAT2, CUX2, APOA2, PDK4, PRKAG2, TSKU, UGT2B7, HMGCS2, ABCA9, TAT, MFAP3L, TFR2, STEAP3, ACMSD, PROZ, CYP4F11, ACSM1, SPATA6L, SERPINA7, DUSP1, ST3GAL1, KMO, ESR1, PRODH2, PLIN4, CBS, PHYHD1, SLC38A3, SLC10A1, RGN, POR, TMEM245, GBP7, MST1, SORL1, PPP2R1B, F7, C1S, CYP4F2, TMEM150C, SULT1A2, CECR2, PRODH, SORBS2, FUOM, CES4A, GDA, SRD5A1, ALAS1, PLG, CXCL2, FNDC5, SELENBP1, GLT1D1, F11, DEPDC7, HOMER2, SLC28A1, CDHR5, DAO, FOLH1, SERPINF1, ANXA6, EHHADH, CTH, ADHFE1, NUGGC, UROC1, CFH, IDO2, SLC51A, F12, MAT1A, AHSG, CDO1, SHMT1, WNK3, SERPINA4, ITIH3, GAMT, FMO3, CYP2D6, CFHR3, TGDS, HAL, ADH1A, PANK1, HPX, RGMB, SDSL, ACOX1, APOC3, PAH, SLC17A2, ANGPTL3, NR1I2, ABCB4, CFHR1, RTP3, GYS2, SERPINC1, HGFAC, ADH1C, GRHPR, ALDH8A1, IGFBP1, CCL16, HYAL1, GLTPD2, ABCB11, GSTA2, C3, ASGR2, ETNPPL, CYP4X1, KLKB1, C5, ALDH2, UGT3A1, FOXO1, SERPINF2, ERRFI1, GC, FAAH2, HSD17B2, TTPA, SLC23A2, ACACB, SIK1, GLYAT, PON1, MTTP, HAO1, TDO2, CPN1, ACSM3, SERPINA11, ACAA2, APOH, HSD11B1, RBP4, ACSM2B, FGL1, AKR7A3, CES1, CHAC1, ADRA1A, AMBP, IRS2, DPYS, UGP2, SERPINA6, APOA1, CYP2C19, TBX3, SLC17A1, APOB, CYP11A1, CP, SORD, ETFDH, CFHR2, ANGPTL4, MASP2, CA14, UBXN10, SULT1B1, SLCO1B3, SLC1A1, HAAO, SLC25A15, ASPG, CYP4A11, NBPF12, F13B, N4BP2L1, DGCR6, FBP1, CYP7A1, PPP1R3B, SLC1A2, PON3, LURAP1L, CRYAA, EPHX2, GLYATL1, CGNL1, SLC2A2, HAO2, TF, APCS, CREG1, AADAC, NR1I3, ALDH3A2, TSTD1, ITIH1, SYT7, GNMT, SULT2A1, PKLR, RAB17, MAP3K5, LPIN2, ETNK2, GCDH, SPACA7, ACSL1, C4A, INSIG1, PXMP2, ABCA8, CADM1, ZBTB16, ANO1, INHBC, CYP3A4, SLC27A5, GOT2, KNG1, GPD1, PCSK6, RHOU, RCL1, HPD, GRAMD4, MPC1, LECT2, EPHX1, DUSP10, PDE7B, CYP27A1, ACSL5, ACAT1, XDH, PRAMEF10, C4BPA, AKR1D1, ECHS1, MT-ND3, ARG2, TOB1, SARDH, AGXT, F9, FH, MLIP, CMBL, RORA, CLDN14, IYD, NDRG2, PBLD, KLF9, GLS2, SCP2, SLCO1B1, DIO1, SLC22A7, PCK2, CYP2C18, FGG, CEBPB, FGF21, SLC17A3, TIGD2, CLU, SLCO2B1, PLA2G12B, C4B, THRSP, PCBD1, SC5D, ANKS4B, IGFBP2, PGRMC1, LEAP2, AVPI1, FETUB, NADK2, ACO1, SLC5A6, TST, GCH1, LPA, MBL2, CPEB3, ECHDC2, CBR1, LRRC3, ACY3, GK, C4BPB, SMOC1, ABCA10, AMDHD1, F10, MICU3, MYOM1, ACOX2, C8A, UGT2B15, MOGAT2, HPN, SYBU, SERPIND1, CYP8B1, GPR37, GHR, REEP6, OASL, SEC14L2, SRD5A2, ANXA10, FGGY, ASS1, ABCC9, IL32

Column: pone.0296454.s002.xlsx-6_TH_modules-TH2
Genes (210): IGF1, DBH, INHBB, CPED1, ATF5, PPARA, CEBPD, CTNNA2, IFITM2, SLC2A12, CCL4, LIFR, BCHE, DTX1, MYCL, ADAMTSL3, KCND3, ALPL, ID1, SYT9, SLC22A3, FCGRT, PTGR1, FNDC9, PXDC1, CLEC4M, GDF2, MAMDC4, ABCC2, CCDC71L, SOD2, PSAT1, AQP3, HHIP, EGFR, MT1X, NRG1, CD14, CYP7B1, NAMPT, SOCS2, CCBE1, NNMT, CYP39A1, RHOB, G0S2, COLEC10, ADAMTS13, PGBD5, HSD17B14, CHI3L1, LGSN, P4HA1, OCIAD2, CLRN3, ANGPTL6, SLC25A47, SLC39A5, IFITM3, LBP, CIDEA, PLIN2, HMGB3, HABP2, BCO2, A2M, EXPH5, CRIPTO, DNASE1L3, GCAT, GFRA1, C9, PLAC8, CFP, FNDC4, IL13RA2, SLPI, PLA1A, NAT8, ENO3, RANBP3L, DACT2, VMO1, GAS2, COL18A1, C1R, TCEA2, BMP10, ABLIM3, MARCO, HAMP, PIK3C2G, SLC22A10, RASD1, MOGAT1, TMPRSS2, EXOC3L4, CYP1A2, CD36, SAT2, GPM6A, OIT3, CA2, ADAMTS17, SERPINA1, CRHBP, IL27, C5AR2, MT1M, CLEC3B, ARPP21, MME, PLCG2, SAA1, ETS2, DGAT2, OLFM2, TTC36, HEPACAM, STAB2, ARSF, FCAMR, FABP1, HPGD, GSTM1, TRIM55, SLC16A13, CLEC1B, CTSO, ZMAT1, MT1H, FKBP5, PHGDH, LIPG, SERPINA5, CD5L, C1orf21, TBX15, LYVE1, NR0B2, GBP1, TGFBR3, CES3, DNAH11, SAA2-SAA4, DHRS2, BDH1, MT1E, SPIC, TIMD4, CLDN2, CHST13, SAA2, ADCY1, CSRNP1, MT2A, ESPN, LCAT, MPPED1, RND3, LILRB5, GABBR2, RHCG, SNX10, CYFIP2, DDTL, ABCG8, ACADS, MT1F, SERPINA3, CLEC4G, MT1A, CD1D, PLA2G2A, GADD45B, FGF23, ABCG5, ASCL1, OXER1, MT1G, AGMO, CCL3, CETP, SEC14L4, BST2, ENPEP, LRG1, FURIN, BCL2L10, ATOH8, BOK, IP6K3, PLEK2, TPRG1, CYP26A1, PPP1R1A, SGK1, F8, CISH, ARRDC4, APOL3, IGFALS, FCN2, SLC38A2, TMEM154, OAF, ADRA1B, FCN3, RCAN1, TMEM45A

Column: pone.0296454.s002.xlsx-6_TH_modules-TH3
Genes (813): TRIM24, TRIM71, UBE2T, NVL, SLC51B, VRK1, CENPQ, MAD2L1, SKP2, SYNM, RIPK2, RMI2, PRC1, CPD, LRRC31, PRAME, SUV39H2, EPS8L3, BUB1B, FLYWCH2, ZNF595, CD109, SLC22A9, KCNT2, CDCA5, SCGN, ATAD2, CMTM4, USP31, PFN2, PEG10, CKS2, THNSL2, TAS2R19, SLC6A14, ECT2, MDM4, SPINK5, CENPA, UGT1A10, GSDMB, LRRC1, ZNF726, CDKN3, ZNF888, DCLRE1C, SCRIB, PM20D2, ARL4D, ORC1, ZNF844, HEATR1, KIF4A, STIL, ITPR2, SKA1, DSN1, DTYMK, UGDH, SPTLC3, DCAF13, CDC6, ZNF320, SMG5, GNAT2, MCM10, EXO1, MNS1, BUB1, ISM1, KIF20A, RCC2, CPSF1, SLC50A1, ACSL3, CKAP2, MOGAT3, MEP1A, CKAP4, PAGE1, RRS1, TXNRD1, ZYG11A, STARD4, THOC2, CLDN15, CKS1B, CCDC170, NRCAM, AKR1C3, ASF1B, CTNND2, MCM4, MAGEA6, PGD, SLAMF9, ZNF563, IGSF3, CLGN, PAFAH1B3, TNFSF10, KCTD3, COCH, FANCD2, LBR, NUP62CL, HSD17B7, CENPH, OSBPL3, SIRAL2, ZNF14, SGCE, SLC17A4, MTNR1B, RBL1, DUSP9, BAIAP2L2, SLC30A10, TRIB3, SUZ12, FAM111B, NCAPH, RACGAP1, GPR88, INTS3, DIAPH3, ACLY, LIMK2, GPC3, RAVER2, GPAA1, SFN, TRIM16, CDC7, GNAZ, KRTAP20-4, LPGAT1, VSIG10, GLUD2, KIF11, RANBP17, SESTD1, STX16, CDHR3, UBE2S, MET, ROBO1, CROT, NEB, HELLS, ZBTB18, BRCA1, SPATS2, ZNF91, NPTX2, ZNF367, ERCC6L, SRGAP2B, HMGCR, PDZK1, INTS8, MASTL, GREB1L, OR52E4, TPR, NHSL1, ADNP, BRAF, EPPK1, DNMT3A, ADAM15, NUP188, RFC1, OCLN, ZNF737, STK24, ITGA6, PHKA2, ZNF431, PTK2, YWHAZ, TOP2A, KIF15, DENND2C, ASPH, KATNAL2, FRRS1L, IMPA1, TFRC, S100P, ZMYND8, SLCO4C1, IPO9, ANKRD30A, ZNF682, COL22A1, CCNE2, CKAP2L, ITGA5, NCAPD2, ZNF808, ENAH, CDC25B, PLXNC1, KDM5B, MANF, IMMP2L, NUPR1, CDCA8, TUBA1B, VIL1, CCL20, PROX1, BRI3BP, GINS1, ABCC4, GAS2L3, MDM2, ZNF716, MBOAT4, SLC29A2, CCNE1, HMGN4, SCAMP5, MAGEA12, SCN8A, ZNF605, UBAP2L, AJUBA, SALL4, GNA12, ONECUT1, ANKRD61, RNF157, CYC1, COX7B2, C2orf72, MMP12, SMAD5, AURKB, NSMCE2, LRP2, NCAPG, FEN1, HOMER1, MAGEA3, DBF4, ZNF552, RBM24, FDPS, LRP12, ZNF676, MREG, TOPBP1, XYLB, KIF2C, MKI67, GPR158, BARD1, COXFA4L2, POLE2, E2F3, KCNJ3, SACK1D, SMC4, NPR2, TACC3, ZNF189, INTS7, NUP210, PARPBP, SPDL1, SMC1B, PGK1, AKR1C1, KIF18B, TPD52, E2F8, ATP6V1C1, PTPRQ, CIT, LIN9, THEM5, ESPL1, UPK3A, ZNF117, DCAF4L2, PNPLA3, ZNF845, TCF19, TPX2, ZSWIM5, BBX, TOMM40L, GPI, IGF2BP2, GPR75, GABRE, PRTFDC1, FZD5, SCML2, MCM3, FXYD3, DARS2, PAGE2, CSPP1, BPIFB2, NID1, SQSTM1, CRIP3, RPS6KA3, BLM, ZNF611, KPNA2, PARD6B, CGREF1, SULT1C2, RAD21, NRAS, PIEZO2, ME1, PRRC2C, SERPINI1, SMO, CCT6A, COL2A1, CTNNAL1, TP53I3, CENPL, TFDP3, VSIG1, PRSS48, EFNA1, HAVCR1, PLEKHA6, NFAT5, NEDD4L, DLG5, KLHL23, GTSF1, PARP12, RNF213, ATP9A, HLTF, DSG2, TDRP, UGT2A3, PRIM1, CDC20, NPAS2, SMC2, PUS7, SOX13, EPHA1, DNAH1, ATAD5, ACTR3C, PABPC1L, TAS2R3, TAS2R4, BTBD3, BCL9, E2F1, SPATA6, RFC4, ERBB3, ATP2B2, NREP, CAP2, AHCTF1, RAD51AP1, EBP, PNMA3, CENPI, NUF2, SASS6, VSNL1, PTGFR, TRIP13, TRIM28, ZNF28, WDHD1, MCM6, CDKN2B, IGF2BP3, LAGE3, TTLL4, TOX3, PPM1H, GRB14, PRR11, ZNF841, PCNA, MTCL2, TMPRSS15, PLOD2, LRRN3, PLK1, RBP2, ZNF587B, SIPA1L3, BIRC5, IRF2BP2, LAPTM4B, UTRN, KLHL5, ZNF518A, PLCZ1, RMI1, WWP1, CYB561, PRKAA2, PTPN14, ELOVL2, ANXA9, POTEF, NCAPG2, NDUFAF6, NRSN2, DEPDC1B, ATXN2L, FRK, SLC16A1, CDC25A, DPP4, UGT1A7, ZNF43, RBM12B, E2F7, MSH2, CPAP, ZNF124, FSD1L, ATF7IP2, SPAG5, POC1A, WASF1, TMEM97, PLEKHA8, AFF3, FLVCR1, ISX, PTTG1, TUBB4B, TIMELESS, GJA10, EID3, ENO1, SGK2, GJC1, EIF5A2, MMP15, ZBED6, MCOLN3, CAD, SLC29A4, FADS1, MAGEC2, HNF4G, FANCG, CTAG2, KIFC1, TET1, DNAH14, TMEM65, CDC45, HMGCS1, STRIP2, SLC12A8, ATP1A1, EZH2, CSAG1, MYO18B, SHCBP1, RECQL4, FGFR4, ZNF525, DCAF16, SLC7A11, RAB27B, MPV17L, FMO1, HLA-G, SCARB1, MYO5C, TNRC18, CKMT2, ASPM, EXT1, SKA3, LAMC1, CNTNAP4, B3GNT5, MAP4K4, WDR76, UNC119B, KIF14, NDC80, POGZ, ZNF623, SLC16A9, SSX3, CENPK, ATN1, RDH8, AURKA, PEX6, RALGPS2, DEK, ESM1, ZNF586, SACK1H, ANKRD52, SLC6A8, KNTC1, ANKS1B, CALU, CCDC88A, TMEM64, GBA1, SNX27, BRDT, FIGNL1, ST7, SEZ6, UNC13C, ANO5, IL17RB, RNF144A, CTSV, SLC10A5, BRIP1, PABPC1, SNX7, ZNF711, ANLN, MAGED2, EIF3E, PRLR, CHML, HAUS4, USP1, CDC25C, RPL39L, PCDHB13, KIF20B, DCAF8L1, PCOLCE2, UNC13B, MAGEA1, GNPAT, MAGED1, SCG5, ZNF418, ASH1L, LMNB1, VPS13A, CCT3, FOXA1, ILDR2, PCDHB3, ZNF544, ELOVL7, LRRC69, RAB11FIP4, ZNF772, COL4A5, POLQ, MELK, PLOD1, RCN2, MCM2, SMYD3, SYNJ2, G6PD, GOLGA8B, IQGAP3, FMR1, ZNF551, BRCA2, SPC25, CBX5, MUC13, TAS2R31, TK1, GPC5, CEACAM20, CGN, NUDCD1, TERT, MAP2, PLCB1, UBR5, KRT20, SSX2IP, SNRPB, XRCC2, STXBP5, SNTB1, TUFT1, COL27A1, CCNB2, PARP1, FAM133A, PIR, KIF22, ACACA, C8orf33, FOXM1, CORO2A, HSF1, KPNA7, PLCG1, NEK10, ZNF468, SPINK1, NDRG1, CCNB1, HJURP, PODXL2, TBCE, OIP5, PRELID2, ASAP2, SLC44A5, REG1A, MTMR11, UCK2, RAD54L, TTC6, ZNF550, ETV1, PHYHIPL, TROAP, PRKDC, GSTA4, SSX1, ZSCAN31, TMEM38B, SPC24, ZNF160, TP53BP2, ZNF813, B4GALNT2, LRIG3, CHD7, SVIL, ACTL8, TAS2R43, MLLT10, PALB2, IGFBPL1, MDK, SUSD4, NEK2, CHKA, PRPF3, STMN1, THBS4, TMEM150B, DEPDC1, TEX11, ZNF32, ZWINT, MYO6, CHD1L, ZNF765, PRKAB2, ARHGEF11, NUSAP1, CDCA7, HSPH1, DHFR, GRB10, TTK, ZNF678, RRAGD, ANKRD65, TARBP1, ERV3-1, NAP1L3, SYCP3, UBE2C, GDPD4, MCM7, TUG1, ASB9, CSDE1, CEP55, ACSS2, KIF18A, RCOR3, MAP2K6, TMEM141, COQ10A, GUCY2C, RFX5, KLB, PCSK9, TYMS, UGT2B11, RPSA2, NLGN4X, PAQR9, CDK1, PPP1R9A, MMD, MLLT11, CDKN2C, ATIC, CENPM, PRSS3, NQO1, TOR1AIP2, SQLE, MBNL3, FANCI, PTDSS1, PCDHB14, GMNN, HPRT1, ANKRD26, CENPF, ATP1B1, ZNF532, PBK, SLC35B4, TAF6, MMP3, RASSF3, POLA1, SH3RF2, ADAMTS16, TMPO, PAGE2B, RAP2A, PKIB, NHSL3, VPS13B, ZNF761, AGFG2, CSE1L, HSD17B3, TSPAN8, FANCB, CAV2, CENPW, TMEM106C, PYCR1, CLSPN, RRM2, RAB3B, FAM184A, ARHGAP11A, AGO2, NECAB3, CAPZA2, ONECUT2, ZNF83, ZNF600, ZPLD1, TKT, TGM3, CDCA2, KIF23, CCNA2, BTNL8, MYBL2, CDCA7L, FRY, TRIM31, DLGAP5, ZNF606, ZNF704, MTR, ZNF239, UGT1A6, LENG8, ZNF256, ETV4, IRF6, RNF43, CAMSAP2, FDFT1, CDK5RAP2, GREB1, MCM8, PSPH, ABCB1, MID1IP1, ZNF300, STIP1, PLK4, BEX2, PRPS2, IDI1, SLC5A9, SREBF2, CENPE, PDPR, SMARCA1, TTC13, AGPAT5, EPB41L1, HMMR, FADS2, RFC3, SPATA25, HMGA1, TP53INP1, DTL, IGF2BP1, MTUS1

Column: pone.0296454.s002.xlsx-6_TH_modules-TH4
Genes (657): HAS2, PELI2, RPS24, CYTIP, PCOLCE, UNC93A, SLC22A15, S100A11, CXCL10, PLCXD3, RAMP3, APOLD1, FGFR1, IGSF6, INHBA, PLEKHA4, ALLC, PLK3, PRF1, ACP5, KRT7, NALCN, HBEGF, CD163, IRF7, IL10RA, TFF2, ABRACL, SRGN, ANGPTL1, SDCBP2, RNASE6, CLDN7, C5AR1, ICAM1, CFD, FAS, MMP19, GGT1, TEK, LGALS3BP, TSC22D3, COL4A4, HCLS1, NGFR, POLR2L, MS4A4A, HBA1, JUN, ADAMTSL2, APOL1, SLC5A1, FES, RPS29, ARRDC3, ACTG1, HKDC1, HMCN1, GDF15, UNC5CL, COLEC11, SPRY2, PSMB8, FHL1, RPL39, CCL19, SLC16A7, FCN1, OBSL1, SOCS3, ARHGDIB, RGS4, CIMAP1B, C3AR1, TPST1, KLF4, UPP1, AMOTL1, VSIG4, MS4A6A, HLA-DPA1, TRIM15, FHL2, CCR1, NHERF2, SAMSN1, PTK6, VTCN1, ISG15, RNF180, GPNMB, CD55, LCP1, TFPI2, CYBA, OSMR, HLA-DQB1, MAFF, IER3, IRAK3, HBB, RAPGEF5, GIMAP7, PER1, PRDM1, WFDC2, ZEB2, RELN, RNASE1, GGT5, SREBF1, RPL41, BMP5, LBH, OAT, CLIP4, BHLHE40, FAM50B, TLR2, SCTR, MSR1, ATF3, TGFBI, LST1, TMEM47, GMFG, ANK3, RPL18, GEM, SFRP1, GFPT2, CD69, LYZ, C1QB, LTBP4, SLC40A1, BCL3, MYEOV, CAPG, GAS1, LSR, CD3D, EFHD1, CD151, CXCR4, DEFB1, TUBB6, TSPAN13, MRPL41, PAMR1, FTH1, EPHA3, C7, SIGIRR, NYNRIN, MAGEH1, ZNF331, SPOCK2, CLEC11A, TMEM204, IL2RG, IKZF3, KLF2, ETS1, PLLP, PSMB9, DPT, OLFML3, ALOX5AP, NDUFB7, EMP3, PLA2G7, ZFP36, RPS4X, CITED4, EMB, HLA-DMA, ITK, ST14, CCL18, RAB32, RABAC1, CSTA, RPS19, RGS2, CCL5, AQP1, CD300A, PHLDA1, FAM180A, GALNT15, LAMC3, VSIG2, SSBP2, ANKRD22, CCR2, TXNIP, TGM2, NR4A1, P2RY10, CYBB, F2RL1, GBP3, SNAI2, SERINC2, IL18R1, RAB20, HLA-DRB5, RPS21, THBD, RAB25, TREM2, INMT, MIDN, CD96, SLC3A1, WIPF1, MFAP4, KCTD12, COL4A3, FGF19, CORO1A, FOS, WLS, GBP2, TFF3, NME3, PRAMEF4, FCER1G, CCDC68, HLA-DQA2, MMRN1, LDLR, TC2N, CLIC6, ACKR3, EGR1, HLA-DRB1, EVA1C, CD74, MYO15B, LAMA2, MZB1, DEFA3, RPL13A, RBP1, NPY1R, RPL26, ITM2A, MNDA, IL33, LPL, PGM2, THBS1, STAT4, FDCSP, FBLN5, ATP2B4, BACE2, PIM1, ZDHHC2, FKBP8, AGPAT2, CPE, CAMK1D, CXCL6, ANKRD1, PPP1R3C, FOSL2, BICC1, TMSB4X, SERPINB9, RASL11A, GBP5, IGFBP7, RCAN2, CHST4, FTL, VNN1, SLC4A4, SLC15A1, NEURL1B, RPS26, PKHD1, C1QTNF1, SNCG, ARL4C, BGN, FGL2, HLA-F, ZC3H12A, S100A12, CD53, TNFRSF1B, RPS5, RBMS3, HMOX1, BTG2, NR2F1, TNFRSF11B, ITGAX, COMT, DPM3, AMOTL2, CLEC7A, ITPRIP, CD8A, TIMP1, MRC1, CDC42EP1, IGFBP6, MUC3A, PLEK, CYGB, HLA-E, GPX1, SLC34A2, FPR1, CDH19, HLA-B, C11orf96, TSPO, SBNO2, C1orf198, FABP4, CPVL, CLDN10, SEMA5A, DPP7, CLEC10A, GJA4, EPS8L2, C5orf46, FZD1, SLAMF7, ICA1, SELL, LIPA, SLC25A27, EZR, RPL9, PLA2G5, CXCL1, UBD, CCL2, RPS12, FSTL3, CCL24, ADD3, HLA-DMB, VASN, TGFA, LUM, ACE2, ADAMTS1, ATP1B3, CYBRD1, ITGB2, CITED2, HLA-DRA, FCGBP, NPR3, PTGS2, APOA4, AIF1, PYROXD2, PLSCR1, CSF1R, RASSF9, SYK, TNXB, CD1C, NPNT, RPS15, ALKBH7, B2M, RPL35A, THEMIS2, LOXL4, RBP7, RAMP1, SPIRE1, PTPRC, FCGR3A, HLA-A, CTSS, NKG7, RERG, TYROBP, ENPP2, CXCL9, HLA-DOA, HLA-DQA1, KRT8, PRELP, MYC, CCND1, TNFRSF12A, FOSB, EPSTI1, ITGA9, CFTR, NEBL, SFRP5, DOCK8, CLEC2D, VWA1, BAD, ITGA4, AOAH, RPS2, HBA2, EEIG1, JUND, EDNRB, ECM1, HCST, STK17B, VCAM1, CXCL14, SLC7A5, PBX1, S100A16, LY86, FCER1A, KIAA0040, CH25H, BMP2, PFKFB3, PPP1R15A, BDKRB2, RPS18, FBXW5, LGALS3, CXCL11, PROM1, MYO7A, QSOX1, ACSL6, PRSS8, NAV3, GSPT2, CD52, SCN7A, PIGR, IL6, S100A9, AXL, GPR174, IL18, MYO10, SRPX, GLIS3, RPS27, C1QC, ENDOD1, DUSP2, CRISPLD2, NPC1L1, WASF3, CD79A, PDGFD, TMEM252, MUC6, PCDH9, FMO2, SAMD5, DDAH2, MPZL2, GZMA, MPEG1, SLC7A1, CNTN3, AEBP1, SCAND1, TYMP, ENG, BEX1, SEZ6L2, RPL36, EPHA2, RHOBTB1, GNB4, BEX4, KCNS3, PDE4B, SHC2, KBTBD11, CPA3, KLF10, CD2, CYS1, SVEP1, PODN, MATN2, LAD1, TRIM22, SDR42E1, CELF2, NFKBIZ, NR4A3, CDKN1A, LY96, GPR171, INF2, CDC50B, AP1M2, CLDN3, IGLL5, SPSB1, ID4, TRIB1, ANXA3, CCL21, PIM3, EGFL7, TMEM156, KRT23, CD9, EMP1, FGF14, CLSTN2, CTSD, TNFAIP2, GSTT1, CHPF, LAMB2, CXCL12, PRKD1, GPRIN3, TRPV4, RASSF8, RPS28, RPL18A, CACNA1H, TMEM100, COLEC12, SAMD9L, CRIP2, DSE, CD48, STAB1, CRP, CLDN4, PPDPF, SYTL3, FOLR2, S100A4, CDHR2, CRISP3, FPR3, DSEL, GYPC, TACSTD2, METRNL, GZMK, PTGDS, ART4, CYP3A7, BATF, RGS10, SDC3, SERTAD1, GOLM1, TAP1, ADAMTS4, CLEC2B, DUSP6, PTPRD, IL15RA, AKR1B1, IGFBP3, LY6E, SUSD3, KLF6, F3, RPL37A, JUNB, HLA-C, LCN2, TPM1, MYO7B, IL33R, PLAUR, CD81, ID3, LGALS4, SSTR2, PIM2, EMILIN1, C1orf210, DCN, NTN4, BCL2A1, GSTP1, DNAJC12, CCDC3, GSTM3, HLA-DPB1, PTN, DUSP5, LAPTM5, PDGFRA, HGF, SELP, PDZK1IP1, CSRP1, TINAGL1, DDIT4, S100A8, GIMAP4, CST7, PTPN13, RPL13, SERPINE1, RASSF7, SNAI1, CST3, OLFML1, SPATA18, FREM2, HK1, PLTP, CD44, KCNJ16, FGFR2, FCGR2B, BASP1, S1PR3, ITGB8, PTH1R, CHST9, KCNJ15, BIRC3, PRNP, PLP2, MS4A7, C1QA, MDFIC, ADM, FCGR3B, CD4, PTGIS, GBP4, UBE2E2, ABCC3, TNFAIP3, STEAP4, DNAJB1, DHX32, TMEM259, MZT2B, IL7R, C6orf141, OR2I1, GPR65, SLA
